Paper: PMC8379629 (part 2 of 2)
Source: Rummagene, which extracts columns of genes from supplementary tables. Genes are given as human symbols even where the study used another organism, and not in the table's order.

Column: mmc3.xlsx-ICGC_RNAseq_cluster3_vs_2-Differential_analysis_and_enriched_KEGG-pathways_between_clusters_3_and_2_of_ICGC_patient_s_cohort_RNAseq
Genes (1437): A1CF, A2ML1, A4GALT, A4GNT, AADAC, ABCA12, ABCB5, ABCC2, ABHD3, ABRA, ABTB3, ACE2, ACER2, ACHE, ACKR4, ACP3, ACP7, ACSL6, ACSM2A, ACSM2B, ACTG2, ACTL6B, ACY3, ADAM12, ADAM19, ADAMTS16, ADAMTSL2, ADCY8, ADD2, ADGB, ADGRG7, ADH1C, ADH7, ADIPOQ, ADORA2B, ADRA1A, ADRA1B, ADRA2A, ADRB2, ADTRP, AFM, AGR2, AGR3, AHCYL2, AHSG, AIF1L, AIM2, AJUBA, AKAP19, AKAP4, AKNAD1, AKR1B10, AKR1C2, AKR1C4, AKR1D1, AKR7A3, ALAS2, ALB, ALDH1A1, ALDH1A2, ALDH1A3, ALDH2, ALDH8A1, ALDOB, ALK, ALPG, ALPI, ALPP, ALX4, AMBP, AMER3, AMIGO1, AMN, AMPD1, AMY1A, AMY1B, ANG, ANGPTL3, ANGPTL4, ANKRD1, ANKRD2, ANKRD29, ANKRD34C, ANKRD40CL, ANKRD66, ANKS4B, ANKUB1, ANLN, ANO7, ANXA1, ANXA10, AOC1, AOX1, AP3B2, APOA1, APOA2, APOB, APOBEC1, APOBEC3B, APOC3, APOF, AQP11, AQP2, AQP8, ARC, AREG, ARG1, ARHGAP11A, ARHGAP40, ARHGAP44, ARHGEF4, ARL14EPL, ARL4D, ARL9, ARMC3, ARPP21, ARSH, ARSI, ARSL, ARX, ASB12, ASB5, ASCL5, ASGR2, ASPHD2, ASRGL1, ATG9B, ATOH1, ATP10B, ATP12A, ATP13A4, ATP13A5, ATP1B1, ATP2A1, ATP2A3, ATP2B2, ATP6V0A4, ATP6V1B1, ATP7B, ATP8A1, ATP8B3, AUNIP, AURKA, AVPR1B, AXDND1, B3GNT6, B3GNT7, B3GNT8, B4GALNT4, BAALC, BACE2, BBOX1, BCAS1, BCL11A, BCL2L14, BCL2L15, BDNF, BEND2, BIRC5, BLNK, BMAL2, BMP5, BMPER, BMX, BNC1, BNIP5, BPIFB1, BRSK2, BTG4, BTN1A1, BTNL3, BTNL8, C12orf56, C12orf60, C1QTNF7, C2CD4A, C2CD4B, C2orf72, C3orf85, C6orf118, C6orf15, C7orf57, C9, C9orf152, CA1, CA14, CA2, CA7, CA8, CA9, CABP7, CACNA1G, CACNA2D2, CADM3, CADPS, CAGE1, CALB1, CALB2, CALHM1, CALML4, CALML5, CALY, CAMK2A, CAPN14, CAPN5, CAPN6, CAPN8, CAPN9, CAPNS2, CAPSL, CARTPT, CASP5, CASR, CAV1, CAV2, CBARP, CBLIF, CCBE1, CCDC38, CCL17, CCL2, CCL21, CCL24, CCL25, CCL7, CCNB1, CCNB2, CD109, CD1A, CD300LG, CDA, CDCA7, CDH19, CDH2, CDH20, CDH26, CDHR5, CDK6, CDKN3, CDON, CDX1, CDX2, CEACAM5, CEBPA, CEL, CELA2B, CELA3A, CELA3B, CELF3, CENPH, CENPV, CEP295NL, CEP55, CERS3, CERS4, CES2, CES3, CETN3, CFAP126, CFAP144, CFAP299, CFAP45, CFAP65, CFAP77, CFAP90, CFC1, CFHR1, CFHR3, CFHR4, CFHR5, CGB7, CHGA, CHGB, CHI3L1, CHI3L2, CHP2, CHRDL2, CHRM1, CHRNA4, CHRNA7, CHRNA9, CHST5, CHST6, CIDEA, CILP, CIMIP1, CIMIP2C, CIROZ, CKMT1A, CKS2, CLCA1, CLCA2, CLCA4, CLCN1, CLDN15, CLDN18, CLDN2, CLDN8, CLDN9, CLEC4G, CLEC4M, CLIC6, CLMB, CLPSL2, CLRN3, CLXN, CMBL, CMKLR2, CNGB1, CNTNAP3, CNTNAP3B, CNTNAP4, COL19A1, COL22A1, COL4A5, COL4A6, COL6A6, COL7A1, COL9A1, COL9A3, COLEC11, COLGALT2, COX6B2, CPA1, CPA2, CPA4, CPA6, CPB2, CPLX2, CPN1, CPS1, CRABP2, CRACD, CRB2, CREB3L1, CREB3L3, CRH, CRIPTO, CRISP3, CRTAC1, CRYBA2, CRYBB2, CRYGN, CRYL1, CSF2, CSF3, CSMD3, CST6, CSTA, CTRB1, CTRB2, CTRC, CTRL, CTSE, CTSV, CTXND1, CUX2, CUZD1, CXCL17, CXCL6, CXorf49, CXorf49B, CYP1A1, CYP24A1, CYP27C1, CYP2A6, CYP2C18, CYP2C19, CYP2C9, CYP2E1, CYP2J2, CYP2S1, CYP3A43, CYP4A11, CYP4A22, CYP4F22, CYP8B1, CYSRT1, CYSTM1, DACH2, DAO, DAW1, DAZ1, DAZ2, DAZ3, DAZ4, DCBLD2, DCDC2C, DDC, DDN, DEFA5, DEFA6, DEFB103A, DEFB103B, DEGS2, DENND2C, DEPDC1, DES, DIPK1C, DIRAS2, DKK1, DKK4, DLGAP1, DLGAP2, DLGAP5, DLK2, DLX1, DLX2, DLX3, DLX4, DMBT1, DMKN, DNAAF6, DNAH11, DNAH17, DNAH8, DNAJC12, DNER, DOK7, DPF1, DPYS, DQX1, DRC1, DSC1, DSC3, DSG3, DUOX2, DUOXA2, DUSP26, DUSP9, EDDM13, EDEM3, EDN3, EFCAB10, EFCAB5, EFCAB8, EFNA1, EGF, EGFL6, EIF2S3B, ELAPOR1, ELF5, ELFN2, ELOVL3, EME1, EML6, EMP1, EN1, ENAM, ENPP3, ENTPD8, ENTREP1, EPGN, EPHA3, EPHA7, EPHA8, EPHB3, EPS8L3, ERBB3, EREG, ERFE, ERICH3, ERICH5, ERMN, ERN2, ERRFI1, EVA1A, EVPLL, EVX1, EYA1, EYA4, F13B, F2, F2RL2, FABP1, FABP2, FABP4, FAIM2, FAM169A, FAM171B, FAM177B, FAM222A, FAM25A, FAM25G, FAM3B, FAM3D, FAT2, FAT3, FBN3, FBP2, FCER2, FCN2, FER1L6, FETUB, FEV, FEZF1, FFAR1, FFAR4, FGB, FGF14, FGF19, FGF20, FGF9, FGFBP1, FGG, FGL1, FLG, FMO5, FOSL1, FOXA2, FOXA3, FOXI1, FOXJ1, FOXL2, FOXL2NB, FOXS1, FRZB, FST, FUT2, FUT3, FXYD7, G0S2, G6PC1, G6PC2, GABRA3, GABRB3, GABRR1, GAD2, GALNT12, GALNT4, GALNT6, GALNT8, GALNT9, GALNTL6, GARIN1B, GAS1, GATA5, GATA6, GBA3, GBP6, GBX2, GCG, GCK, GCKR, GCNT1, GCSAM, GDPD2, GFI1B, GHRHR, GHRL, GHSR, GIPC2, GJB6, GJD2, GKN1, GKN2, GLOD5, GLRA1, GLYAT, GMDS, GNA14, GNAT3, GNG4, GNMT, GOLGA6B, GOLGA8F, GOLGA8G, GOLM1, GPA33, GPBAR1, GPC3, GPC5, GPD1, GPD1L, GPR119, GPR142, GPR160, GPR19, GPR87, GPT, GPX2, GRB14, GREP1, GRHL3, GRID2, GRIK1, GRIN3B, GRM3, GRM4, GRM5, GSC, GSDMC, GSTA1, GUCA1A, GUCY2C, H2AC11, H2AC25, H2BC26, H3C13, HACD1, HAL, HAO2, HAS1, HAS2, HBA2, HBB, HCAR2, HDHD3, HEPACAM, HEPACAM2, HEPH, HEPHL1, HES2, HES6, HES7, HGFAC, HHATL, HHLA2, HID1, HJURP, HJV, HMGA1, HMGA2, HMGCLL1, HMGCS2, HMMR, HNF4A, HNF4G, HOXA13, HP, HPD, HPDL, HPX, HRG, HS3ST5, HS6ST3, HSD17B2, HSD17B3, HTR1B, HTR2B, HTR2C, HTR3C, HTR3E, HTR7, IAPP, ICAM5, IFITM10, IFNE, IFNL1, IFNL2, IGF1, IGF2, IGF2BP1, IGFALS, IGFBP1, IGFBP6, IGFL1, IGFN1, IGLL1, IHH, IL11, IL13RA2, IL17REL, IL1A, IL20, IL20RB, IL22RA2, IL24, IL31RA, IL36G, IL36RN, IL6, INHA, INHBC, INHBE, INS, INSM1, IP6K3, IQGAP2, IRS4, IRX1, IRX2, IRX3, ISM2, ITGA5, ITIH1, ITLN1, ITLN2, ITPRID1, IVL, IYD, JCHAIN, JPH2, JSRP1, KALRN, KANK4, KASH5, KBTBD12, KCNA1, KCNB2, KCNE2, KCNE3, KCNG1, KCNG3, KCNH6, KCNH7, KCNIP1, KCNJ13, KCNJ3, KCNJ4, KCNJ6, KCNK10, KCNK15, KCNK16, KCNMB2, KCNS2, KCTD14, KIAA0319, KIF20A, KIF23, KIF4B, KIRREL3, KISS1, KLC3, KLF2, KLHDC7B, KLHL4, KLK10, KLK13, KLK14, KLK5, KLK6, KLK9, KLRC2, KNG1, KNSTRN, KREMEN2, KRT13, KRT14, KRT15, KRT16, KRT23, KRT32, KRT34, KRT5, KRT6A, KRT6C, KRT7, KRT74, KRT75, KRT77, KRT78, KRT81, KRT9, KRTAP2-3, KY, KYAT1, KYNU, L1CAM, LAIR2, LAMC2, LBP, LCE3D, LCE3E, LCT, LCTL, LDHD, LECT2, LEFTY1, LGALS4, LGALS7B, LGALS9B, LGALS9C, LGR5, LHFPL4, LHFPL5, LHFPL7, LHX2, LHX5, LHX9, LIF, LINGO2, LIPF, LIPK, LMO1, LMO4, LOC124900467, LOXL4, LPA, LPAR3, LRATD1, LRFN2, LRRC19, LRRC26, LRRC31, LRRC66, LRRC71, LRRIQ1, LRRN4, LRRTM3, LTB, LVRN, LYLDT1, LYPD3, LYVE1, LYZ, MAB21L2, MAB21L4, MAFA, MAGEB2, MAP1LC3B2, MAP3K19, MAPK12, MAPK15, MARCHF3, MARCHF4, MARCKSL1, MASP2, MAST1, MB, MBL2, MCM10, MECOM, MEDAG, MEIOC, MEP1A, MEP1B, MFSD6L, MGAM, MGAM2, MGAT5B, MINAR2, MISP3, MIX23, MKRN3, MME, MMP3, MOGAT2, MORN5, MRAP2, MRGPRX3, MROH6, MS4A15, MS4A6E, MS4A8, MT1A, MT1E, MT1X, MT2A, MTMR11, MTMR7, MTTP, MTUS2, MUC1, MUC12, MUC13, MUC17, MUC2, MUC22, MUC3A, MUC5AC, MUC6, MUCL3, MYADML2, MYB, MYBL1, MYBPC1, MYBPC2, MYCN, MYH1, MYH15, MYMX, MYO1A, MYO3B, MYO7B, MYOM1, MYPN, MYRFL, NABP1, NANOS1, NAT16, NAT2, NDNF, NEB, NEURL1, NEUROD1, NEUROG3, NHLH1, NIPAL4, NKAIN4, NKX2-5, NKX6-2, NLGN1, NLRP10, NLRP9, NMU, NNAT, NOG, NOL4, NOS2, NOX1, NPC1L1, NPIPA3, NPPC, NPY5R, NR0B1, NR1I2, NR3C2, NRAP, NRG1, NRG2, NRG3, NT5DC4, NT5E, NTF4, NTN5, NTNG1, NTS, NXF3, NXPE1, NXPH2, OCA2, ODAD1, ODAM, OIT3, OLFM4, OMD, ONECUT2, OPN4, OR10H1, OTC, OTULINL, P2RX2, P2RX3, P2RX5, P2RY2, PADI1, PADI3, PANX2, PAPPA, PAPPA2, PAQR8, PAQR9, PARM1, PAX4, PBK, PBLD, PCDH15, PCDHA5, PCLAF, PCSK1, PCSK2, PDYN, PEG10, PF4, PF4V1, PGC, PGLYRP2, PGLYRP3, PGLYRP4, PHACTR3, PHEX, PHGR1, PI15, PIGR, PIMREG, PIP5K1B, PIWIL1, PKD1L2, PKDREJ, PKP1, PLA2G10, PLA2G1B, PLA2G4E, PLAAT4, PLAC1, PLAG1, PLAU, PLCB4, PLCH1, PLEKHB1, PLEKHG5, PLEKHS1, PLG, PLGLB2, PLIN1, PLIN4, PLPPR1, PLXNA1, PMAIP1, PNLIPRP1, PNMT, PNPLA5, POF1B, POLR3G, PON1, POPDC3, POSTN, POTEF, POU2AF2, POU2AF3, POU2F3, POU3F3, PPFIA4, PPM1E, PPP1R1A, PPP1R1B, PPP1R1C, PPP2R2C, PPP4R4, PRAME, PRB1, PRB3, PRDM9, PRELP, PRLR, PRR11, PRR15L, PRR18, PRR23A, PRR29, PRSS1, PRSS27, PRSS33, PSAPL1, PSAT1, PSG4, PSG5, PTCH1, PTCHD3, PTGER2, PTGES, PTH2R, PTHLH, PTPRN, PTPRN2, PTPRQ, PTPRT, PTTG1, PTX3, PYGL, PYY, PZP, RAB26, RAB3B, RAC3, RAET1E, RAET1G, RASGEF1C, RBP1, RBP2, RBP4, RBPJL, RBPMS2, RDH12, RDX, REG1B, REG3G, REG4, REP15, REPS2, RETNLB, RETREG1, RFPL4B, RFX6, RFX8, RGMA, RGPD1, RGS13, RGS20, RGS5, RGS6, RGS7BP, RGS9BP, RGSL1, RHCG, RHOD, RHOV, RIMBP2, RIMKLB, RIMS2, RIPOR3, RLBP1, RNASE4, RNASE7, RNF183, RNF186, RNF212, RNF224, ROPN1L, ROS1, RPL17-C18orf32, RSPH4A, RSPO3, RTL1, RTN1, RUMY1, RUMY4, RXFP1, RXRG, S100A1, S100A2, S100A3, S100A4, S100A5, S100A7, S100A7A, S100A8, S100A9, S1PR4, S1PR5, SACK1A, SACK1E, SAGE1, SAMD5, SAXO5, SBSN, SCEL, SCG3, SCGB1A1, SCGB2A1, SCGB3A1, SCGN, SCIN, SCN1A, SCN7A, SCNN1G, SCUBE3, SDK1, SEC61G, SELENBP1, SELPLG, SEMA3A, SEMA3D, SEMG1, SEMG2, SERINC4, SERPINA3, SERPINA7, SERPINB10, SERPINB13, SERPINB2, SERPINC1, SERPINE1, SERPINI2, SEZ6, SEZ6L, SFRP4, SFTPA2, SH2D5, SH2D6, SH2D7, SH3GL2, SH3GL3, SH3TC2, SHC3, SHD, SHH, SHISAL2B, SHOC1, SI, SIDT1, SIM1, SLAIN1, SLC10A4, SLC10A6, SLC12A2, SLC13A2, SLC17A6, SLC18A1, SLC19A3, SLC1A1, SLC22A1, SLC22A10, SLC22A31, SLC25A18, SLC25A47, SLC25A52, SLC26A3, SLC26A5, SLC26A9, SLC2A14, SLC2A2, SLC30A2, SLC30A8, SLC34A1, SLC35F3, SLC37A2, SLC39A2, SLC39A5, SLC40A1, SLC44A4, SLC4A1, SLC4A10, SLC4A3, SLC4A4, SLC5A1, SLC5A12, SLC6A13, SLC6A15, SLC6A17, SLC6A19, SLC6A2, SLC6A20, SLC7A14, SLC7A3, SLC7A4, SLC7A5, SLC9A2, SLC9A3, SLCO1B1, SLCO1B3, SMCO2, SMIM24, SMIM31, SMIM45, SMOC1, SMPD3, SNAI2, SNAP91, SNCG, SNRPG, SOWAHA, SP7, SPATA12, SPATA4, SPDEF, SPINK13, SPINK4, SPMIP5, SPOCD1, SPOCK3, SPRR1A, SPRR1B, SPRR2A, SPRR2D, SPRR2E, SPRR2F, SPRR3, SPSB4, SPTBN5, SPX, SRPK3, SRPX2, SST, SSTR1, ST6GALNAC1, ST8SIA3, STAR, STC2, STEAP1B, STMN2, STUM, STXBP6, SUCNR1, SULT1B1, SULT1C2, SULT1C3, SULT2A1, SVOP, SYCE3, SYN2, SYNGR4, SYNPR, SYT13, SYT16, SYT4, SYT8, SYTL2, TAAR1, TAFA3, TAS1R1, TAS2R8, TAT, TBC1D26, TBR1, TBX1, TBX20, TBX4, TCEA3, TCERG1L, TCN1, TDO2, TDRD1, TEKT1, TENM2, TENT5B, TEX35, TF, TFF1, TFF2, TFF3, TG, TGFB2, TGFBI, TGFBR3L, TGM1, TGM2, TGM3, TGM4, TGM5, TH, THRSP, TINCR, TLL2, TM4SF19, TM4SF20, TM4SF5, TMEFF2, TMEM114, TMEM119, TMEM130, TMEM132C, TMEM132D, TMEM150B, TMEM156, TMEM176A, TMEM176B, TMEM196, TMEM213, TMEM215, TMEM229A, TMEM238L, TMEM239, TMEM38A, TMEM40, TMEM45B, TMEM98, TMIE, TMPRSS11A, TMPRSS11D, TMPRSS11E, TMPRSS11F, TMPRSS15, TMPRSS2, TMPRSS3, TNC, TNFRSF11A, TNFRSF12A, TNFSF11, TNIP3, TNNI2, TNNT1, TNNT3, TOX, TOX3, TP53AIP1, TP63, TP73, TPD52, TPH1, TPSG1, TRIM15, TRIM2, TRIM40, TRIM55, TRIM71, TRIML2, TRNP1, TRPA1, TRPM1, TRPM5, TRPM8, TSPAN19, TSPAN8, TSPO2, TTBK1, TTC39A, TTLL6, TTR, TUBB6, TUNAR, UBE2C, UBE2S, UBE2T, UCN2, UCN3, UGT1A4, UGT2A3, UGT2B10, UGT2B11, UGT2B15, UGT2B17, UGT2B4, UGT2B7, UGT3A1, ULBP2, UNC13C, UNC5A, UNC5CL, UNC5D, UPB1, UPK2, UPK3B, UPK3BL1, UROC1, USH1C, USH1G, USH2A, VAX1, VGF, VGLL1, VIP, VNN1, VRTN, VSIG1, VSIG10L, VSIG2, VSTM2A, VSTM2L, VSTM5, VWA5B2, VWC2L, VWCE, WDR38, WDR49, WDR86, WFDC5, WNT10A, WNT16, WNT3A, WNT7A, WNT7B, WT1, XG, XKR7, ZBBX, ZBED2, ZBTB7C, ZFPM1, ZG16, ZNF114, ZNF280A, ZNF474, ZNF541, ZNF750, ZPLD1

Column: mmc3.xlsx-ICGC_microarray_cluster3_vs_1-Differential_analysis_and_enriched_KEGG-pathways_between_clusters_3_and_1_in_ICGC_patient_s_cohort_microarray
Genes (745): A1CF, AADAC, ABCC3, ABHD14B, ABHD17C, ABHD3, ABTB3, ACE2, ACHE, ACKR3, ACOT11, ACSL5, ACSS1, ACY3, ADAM28, ADAMTS1, ADAP1, ADD3, ADGRG7, ADGRL4, ADH1C, ADRB2, ADTRP, AFMID, AGMAT, AGR2, AGR3, AHCYL2, AKAP12, AKAP19, AKR1B10, AKR1B15, AKR7A3, AKR7L, ALDH1A3, ALDH3A1, ALDOB, ALKAL1, AMY2B, ANG, ANGPTL4, ANKRD1, ANKRD22, ANKRD40CL, ANKS4B, ANXA10, ANXA13, ANXA8L1, AOC1, AOX1, AP1M2, APCDD1L, APOBEC1, AQP5, AQP8, ARHGAP23, ARHGAP26, ARHGEF16, ARL14, ARL4C, ARSL, ASL, ASPHD2, ATP10B, ATP1B1, ATP2A3, ATP2C2, ATP7B, AXDND1, AZGP1, B3GALT5, B3GNT3, B3GNT6, B4GALT4, BACE1, BACE2, BAG1, BAIAP2L2, BARX2, BCAS1, BCAT1, BCHE, BCL11A, BCL2L15, BCO1, BDH1, BEND6, BICDL2, BIK, BMP6, BNIP5, BPIFB1, BPNT1, BSPRY, BTBD16, BTNL3, BTNL8, C1QTNF6, C3, C4BPB, C9orf152, CA13, CA2, CA8, CA9, CALB2, CALHM3, CALML4, CAMK1D, CAMSAP3, CAPN12, CAPN13, CAPN5, CAPN8, CAPN9, CASR, CASZ1, CAV1, CBLC, CCDC68, CCDC80, CCL2, CCL8, CCN1, CCN4, CCNO, CD163, CD209, CD24, CD36, CDC42EP5, CDCA7, CDH17, CDHR2, CDHR5, CDK18, CDK5R1, CDS1, CDX1, CDX2, CEACAM1, CEACAM5, CEACAM6, CEACAM7, CEL, CELA2B, CENPV, CERCAM, CGB1, CGN, CHDH, CHI3L1, CHST4, CIDEC, CILP, CIMIP2C, CKMT1A, CKMT1B, CLCA1, CLDN18, CLDN2, CLDN23, CLMB, CLMP, CLPS, CLRN3, CMBL, CNNM1, CNNM4, CNTNAP2, COL15A1, COL6A1, COL6A2, COL9A2, COLEC12, COLGALT2, COPZ2, CORO2A, CPA1, CPA2, CPA6, CPM, CPS1, CRACD, CRACR2B, CRB3, CRYAB, CRYBG2, CRYL1, CST1, CST6, CTHRC1, CTLA4, CTRL, CTSE, CTSG, CXADR, CXCL12, CXCL17, CXCL6, CYP1B1, CYP26B1, CYP2C18, CYP2J2, CYP2S1, CYP3A5, CYP4F12, CYSTM1, DBNDD1, DCBLD2, DCLK1, DDC, DEGS2, DHDH, DHRS11, DKK4, DMBT1, DNAH2, DNAJB4, DNAJB5, DNAJC22, DOK4, DOP1B, DQX1, DSE, DUOX2, DUOXA2, EDN3, EFEMP1, EFNA1, ELAPOR1, ELF3, ELL3, ELOVL6, EMCN, ENPEP, ENTPD2, ENTPD5, ENTPD8, ENTREP1, EPHB3, EPN3, EPS8L1, EPS8L3, ERBB3, ERICH5, ERN2, ERP27, ETHE1, ETV4, EVA1A, EXOC3L4, F13A1, F5, FA2H, FAAH, FABP4, FAM177B, FAM20A, FAM221A, FAM3B, FAM3D, FAP, FBLN1, FCGBP, FCGR2A, FGFR4, FGL1, FHDC1, FHOD3, FJX1, FLRT2, FMO1, FMO5, FNDC1, FOSB, FOXA1, FOXA2, FOXA3, FOXD2, FOXQ1, FPR1, FRMD6, FST, FUT2, FUT3, FUT4, FXYD3, FZD5, G0S2, GABRP, GAL3ST1, GALE, GALNT12, GALNT16, GALNT5, GALNT6, GAS1, GATA6, GCNT1, GCNT3, GDF15, GDPD3, GFPT2, GFUS, GGT6, GHR, GJA1, GJB1, GKN1, GKN2, GLB1L2, GLIPR1, GLYCTK, GMDS, GOLGA8S, GOLM1, GPA33, GPC5, GPM6B, GPR160, GPR35, GPR68, GPR87, GPRC5C, GPT, GPX2, GPX7, GREM1, GRTP1, GSDMB, GSTA1, GSTA2, GSTT1, GUCY2C, HABP2, HACD1, HAS3, HDGFL3, HDHD3, HEPACAM2, HEPH, HGD, HHLA2, HID1, HK2, HKDC1, HMGCS2, HNF1A, HNF1B, HNF4G, HOOK1, HOXA13, HPDL, HPGD, HSD11B2, HSD17B2, HSH2D, HSPB8, HYAL1, IFT172, IGDCC4, IGF1, IGSF9, IHH, IL17RB, IL17RE, IL1R2, IL20RB, IL6, IQGAP2, ITLN1, ITPKA, IYD, KANK4, KBTBD12, KCNJ8, KCNK1, KCNK5, KCNQ1, KIAA0319L, KLK3, KLK5, KRT14, KRT16, KRT17, KRT5, KRT6A, L3HYPDH, LAMA4, LARP6, LBP, LDHD, LEFTY1, LGALS4, LGALS9, LILRB5, LIMA1, LIPH, LLGL2, LMO7, LOX, LOXL4, LPCAT4, LRP5, LRRC17, LRRC19, LRRC26, LRRC31, LRRC66, LRRN2, LSR, LYPD1, LYPD6B, LYVE1, LYZ, MACIR, MAMDC2, MAMLD1, MAP1B, MARCKSL1, MARVELD3, MCU, MECOM, MEDAG, MEP1A, MERTK, MGLL, MISP, MLLT11, MLPH, MMEL1, MMP15, MMP28, MN1, MRAP2, MRGPRF, MS4A4A, MS4A7, MS4A8, MSLN, MSMB, MST1R, MT2A, MUC1, MUC13, MUC16, MUC17, MUC20, MUC6, MUCL3, MYB, MYBPC1, MYCN, MYEOV, MYH14, MYO15B, MYO1A, MYO5A, MYO5B, MYOM1, MYRF, NDNF, NECTIN4, NHERF4, NID2, NIPAL1, NKX6-2, NMU, NOXA1, NOXO1, NPAS1, NPC1L1, NPSR1, NQO1, NR0B2, NR1I2, NR3C2, NR4A2, NTRK2, OASL, ODAM, OLFM4, ONECUT2, OSBPL7, OSR1, OTC, OVGP1, OVOL2, PALMD, PAQR8, PCDH20, PCSK9, PDE4B, PDGFRL, PDLIM3, PDX1, PDZK1IP1, PEG10, PGAP4, PGC, PGCKA1, PHGR1, PHLDA2, PHLDB2, PI15, PI3, PIGR, PIK3C2G, PIP5K1B, PITX1, PKDCC, PKP3, PLA2G10, PLA2G4F, PLAC8, PLAU, PLCB4, PLEKHA6, PLEKHH1, PLEKHS1, PLIN4, PLLP, PLPPR4, PLS1, PNKD, PNLIPRP1, PNLIPRP2, POF1B, POSTN, POU2AF3, PPARG, PPM1H, PPP1R14D, PPP1R1B, PRR15, PRR15L, PRRX1, PRSS12, PSCA, PSG1, PSG4, PTGER3, PTK6, PTPRD, PTPRH, PTPRN2, PTPRR, PWWP3B, QSOX1, RAB23, RAB25, RAB27B, RALGPS1, RAPGEFL1, RASAL1, RASEF, RAVER2, RBP1, RBPJL, RDX, REEP6, REG3G, REG4, REP15, REPS2, RETREG1, RHOJ, RHPN2, RIMKLA, RIMKLB, RNASE4, RND1, RNF128, RNF183, RNF39, RNF43, RORC, RPL34, RSPH1, RSPO3, S100A14, S100A2, S100A8, S100A9, S100P, SACK1B, SACK1E, SACS, SAMD5, SAPCD2, SCGB2A1, SCIN, SCRG1, SDR16C5, SELE, SELENBP1, SEMA3A, SEMA3B, SEMA3C, SEMA4G, SEMA6D, SERPINB5, SERPINE1, SERPINE2, SERPINI2, SFRP1, SGPP2, SH2D4A, SH3BGRL2, SH3RF1, SHROOM1, SHROOM3, SIM2, SLAIN1, SLC16A10, SLC17A9, SLC19A3, SLC1A1, SLC22A23, SLC26A3, SLC26A9, SLC27A2, SLC29A2, SLC30A2, SLC35A3, SLC37A1, SLC39A5, SLC40A1, SLC44A4, SLC45A3, SLC4A4, SLC5A1, SLC67A1, SLC6A20, SLC6A8, SLC7A4, SLC9A2, SLC9A4, SLC9B2, SLIT3, SMAGP, SMIM24, SMPD3, SNAI2, SNCAIP, SORCS2, SORD, SOWAHA, SOX21, SPDEF, SPHK1, SPINK1, SPINK4, SPINK5, SPIRE2, SPON1, SRD5A3, SRPX, SRPX2, ST6GALNAC1, STAP2, STARD10, STMN3, STX19, STYK1, SULT1B1, SULT1C2, SYNC, SYT13, SYTL2, TACC2, TC2N, TCN1, TDO2, TESC, TF, TFF1, TFF2, TFF3, TFPI2, TGFB3, THBS1, TJP3, TLDC2, TM4SF18, TM4SF20, TM4SF4, TM4SF5, TM6SF2, TMC5, TMEM125, TMEM139, TMEM163, TMEM171, TMEM253, TMEM38A, TMEM45B, TMEM54, TMEM63A, TMPRSS2, TMPRSS3, TMPRSS4, TMT1B, TNC, TNFAIP6, TNFRSF19, TOM1L1, TOX3, TP63, TRABD2A, TRAK1, TRIM10, TRIM15, TRIM2, TRIM31, TRIM54, TRNP1, TSPAN1, TSPAN15, TSPAN8, TUBB3, TUBB6, UGT1A10, UGT2A3, UGT2B17, UGT2B7, UGT8, UNC5CL, USH1C, VIL1, VILL, VIPR1, VNN1, VSIG1, VSIG2, WDR72, WDR86, WFDC2, XK, ZBED2, ZBTB7C, ZG16B, ZNF215, ZNF469

Column: mmc3.xlsx-ICGC_microarray_cluster3_vs_2-Differential_analysis_and_enriched_KEGG-pathways_between_clusters_3_and_2_in_ICGC_patient_s_cohort_microarray
Genes (262): A1CF, ABTB3, ACSS1, ACTG2, ACY3, ADH1C, AGMAT, AKAP19, AKR1B10, AKR1B15, AKR7L, ALDH1A3, ANGPTL2, ANGPTL4, ANKRD1, ANXA10, ANXA8L1, APCDD1L, AQP9, ARHGAP26, ASRGL1, ATP2A3, ATP7B, AXDND1, B3GNT6, BCAT1, BDH1, BEAN1, BPIFB1, C1QTNF3, C5orf46, C6orf15, C9orf152, CA2, CA8, CALB2, CAMSAP3, CAPN12, CAPN13, CAPN8, CAPN9, CASR, CASZ1, CAV1, CAV2, CCL13, CCL18, CCN4, CDA, CDCA7, CDHR5, CDX2, CILP, CIMIP2C, CLCA1, CLDN18, CLMP, CNN1, COL11A1, COLEC12, CRABP2, CST6, CYP2S1, DCBLD2, DDC, DEGS2, DES, DKK1, DKK4, DMBT1, DSG3, ELAPOR1, ENTREP1, EPYC, ERICH5, ERN2, EVA1A, FAM177B, FAM3B, FAM3D, FAP, FBXO32, FCGBP, FGFBP1, FGFR4, FLNC, FMO5, FNDC1, FOXA2, FOXA3, FPR1, FRMD6, FST, GALNT6, GAS1, GCNT1, GGT6, GHRL, GJA1, GKN1, GKN2, GLIPR1, GMDS, GPC5, GPR160, GPR87, GPT, GREM1, GRP, GSTA1, GSTA2, GSTA5, HABP2, HACD1, HEPACAM2, HID1, HMGCS2, HPDL, HSD17B6, HSPB8, HYAL1, IGFBP1, IGFL2, IL20RB, ITLN1, IYD, KANK4, KIF12, KLK10, KLK3, KLK6, KLK7, KLK8, KRT13, KRT16, KRT17, KRT23, KRT6A, LDHD, LEMD1, LOX, LOXL4, LRRC17, LRRC26, LRRC31, LRRC66, LY6D, LYNX1, LYZ, MCEMP1, MEDAG, MLLT11, MSMB, MSRB3, MUC16, MUC17, MUC6, MXRA8, MYBPC1, MYL9, MYO1A, NAMPT, NEB, NPC1L1, NR0B2, NR1I2, NSG1, OLFM4, OSBPL7, PAQR8, PCDH20, PCOLCE2, PDLIM3, PDX1, PGC, PHACTR3, PI15, PIGR, PIP5K1B, PLA2G10, PLA2G4F, PLEKHH1, PLPP4, PMP22, PODXL2, POSTN, PPP1R1B, PRDM16, PRR15, PRRX1, PTGS2, RAB23, RAB26, RDX, REG4, REP15, RIMKLB, RIPPLY3, RNF183, RNF213, RSPO3, S100A9, SACK1A, SACK1E, SAMD5, SCEL, SCGB2A1, SCRG1, SEMA3A, SERPINB2, SERPINE1, SLAIN1, SLC16A10, SLC17A9, SLC19A3, SLC26A9, SLC27A2, SLC39A5, SLC45A3, SLC4A4, SLC9A2, SLC9A4, SMIM24, SNAI2, SPINK4, SPIRE2, SPOCK1, SPRR1B, SPRR3, SRPX2, ST6GALNAC1, SUGCT, SULT1C2, TAGLN, TCEAL7, TFF1, TFF2, TFF3, TGM2, THBS1, TM4SF5, TMEM158, TMEM45A, TNFAIP6, TNFRSF6B, TRIM31, TRNP1, TUBB3, TUBB6, TWIST1, VGLL1, VSIG1, VSIG2, VSNL1, WARS2, WDR86, WNK4, WNT7A, XK, ZBED2, ZBTB7C, ZNF469

Column: mmc3.xlsx-ICGC_microarray_cluster2_vs_1-Differential_analysis_and_enriched_KEGG-pathways_between_clusters_2_and_1_in_ICGC_patient_s_cohort_microarray
Genes (216): ACSL5, ADGRF1, ADTRP, AGR3, AHCYL2, AKR1B10, AKR1B15, AKR7A3, ALDH3A1, ALDOB, ALKAL2, AMY2B, ANG, ANKRD22, ANKS4B, ANXA10, ANXA13, AOC1, AOX1, APOBEC1, AQP5, AQP8, ARL14, ATP10B, B3GALT5, B3GNT3, BAIAP2L2, BCAS1, BCL2L15, BCO1, BPIFB1, C7, C9orf152, CA9, CALML4, CAPN5, CAPN8, CAPN9, CCK, CCL19, CCR7, CDH17, CDHR2, CDHR5, CEACAM5, CEACAM6, CELA2B, CHST4, CIDEC, CLCA1, CLDN18, CLIC3, CLRN3, COL17A1, CORO2A, CRTAC1, CRYBG2, CTRL, CTSE, CXCL12, CXCL5, CYP2C18, CYP2S1, CYP3A5, CYP4F12, DHRS9, DKK4, DMBT1, DUOX2, DUOXA2, ECM1, EPS8L1, EPS8L3, ERN2, ERP27, FA2H, FABP4, FAM3D, FGL1, FMO5, FOXA3, FOXD2, FUT2, FUT3, GABRP, GALNT16, GALNT5, GCNT3, GDPD3, GPA33, GPR35, GPRC5A, GPX2, GSDMB, HHLA2, HKDC1, HMGCS2, HNF4G, HPGD, HS3ST1, HSD11B2, HSD17B2, IFT172, IGF1, IL1RN, IL6, ITLN1, IYD, JHY, KLK10, KLK11, KLK6, KLK7, KLK8, LEMD1, LGALS4, LMO7, LRRC31, LYZ, MMP12, MMP28, MS4A8, MSLN, MST1R, MUC13, MUC17, MUC20, MUCL3, MYO1A, MYRF, NDNF, NECTIN4, NMU, NOXO1, NPC1L1, NPSR1, NR1I2, NTRK2, ODAM, PDIA2, PDZK1IP1, PGC, PHACTR3, PHGR1, PI16, PIGR, PITX1, PLA2G10, PLA2G2A, PLAAT2, PLAC8, PLS1, PNLIPRP1, POF1B, PPARG, PPP1R14D, PPY, PRR15L, PSCA, PSG1, PSG4, PTK6, PTPRH, PTPRR, RAPGEFL1, RASD1, REG4, RNF39, RPL34, S100P, SACK1E, SCARA5, SCIN, SDR16C5, SERPINB5, SERPINI2, SFTA2, SLC26A9, SLC44A4, SLC5A1, SLC6A14, SLC6A20, SMIM24, SOX21, SPRR3, ST6GALNAC1, SULT1C2, SULT2B1, TCN1, TFF1, TFF2, TFF3, TJP3, TLDC2, TM4SF20, TM4SF4, TM4SF5, TMC5, TMEM45B, TMPRSS3, TMPRSS4, TMT1B, TNFRSF25, TRIM15, TRIM29, TRIM31, TRIM54, TSPAN1, TSPAN8, USH1C, VIL1, VILL, VSIG1, VSIG2, XDH, ZG16B

Column: mmc3.xlsx-Puleo_cluster2_vs1-Differential_analysis_and_enriched_KEGG-pathways_between_clusters_2_and_1_in_Puleo_patient_s_cohort
Genes (63): ABHD17C, AGR2, AGR3, AMY1A, AMY2B, ANXA10, BCAS1, CA9, CAPN10, CAPN8, CEACAM5, CEACAM6, CEL, CELA2B, CELA3A, CLDN18, CLPS, CPA1, CPA2, CPB1, CTRB1, CTRB2, CTRC, CTRL, CTSE, CUZD1, CYP3A5, ERP27, FXYD3, GP2, HS3ST1, KLK10, KLK7, LIPH, MSLN, MUC17, MUCL3, PADI1, PLA2G1B, PNLIP, PNLIPRP1, PNLIPRP2, PRSS1, PSCA, RAPGEFL1, REG1A, REG1B, REG3A, REG3G, S100P, SLC44A4, SYCN, TFF1, TFF2, TFF3, TM4SF4, TMC5, TMPRSS4, TRIM29, TSPAN1, TSPAN8, VSIG1, VSIG2

Column: mmc3.xlsx-Puleo_cluster3_vs2-Differential_analysis_and_enriched_KEGG-pathways_between_clusters_3_and_2_in_Puleo_patient_s_cohort
Genes (57): ADH1A, ADH1C, AGR2, AGR3, AKR1B10, ANXA10, ANXA8, C9orf152, CA2, CAPN6, CDH17, CLDN18, CLDN2, CTSE, CXCL17, CYP2C18, DCBLD2, DMBT1, FER1L6, GALNT4, GATM, GCNT1, GPR160, GPX2, HNF4A, IGFL2, KCNE3, KRT6A, LYZ, MECOM, MUC13, MUC16, MUC17, MUC6, OLFM4, PADI1, PGC, PHGR1, PIGR, PIP5K1B, PLA2G10, PLAU, PPP1R1B, REG1A, REG4, SCEL, SLC4A4, SMIM24, SPINK1, SULT1B1, SULT1C2, TFF1, TMEM97, TPD52, TRNP1, TSPAN8, VSIG1

Column: mmc3.xlsx-Puleo_cluster3_vs1-Differential_analysis_and_enriched_KEGG-pathways_between_clusters_3_and_1_in_Puleo_patient_s_cohort
Genes (232): ABCC3, ABHD17C, ACER2, ADAM28, ADH1C, ADRA2A, AGR2, AGR3, AHCYL2, AKR1B10, ANKRD22, ANXA10, ANXA4, AOC1, ARL14, ARL6IP1, ATP10B, ATP1B1, B3GNT3, B3GNT7, BACE2, BCAS1, BCL2L15, BNIP5, C1GALT1, C1orf116, C9orf152, CA2, CA9, CALML4, CAPN10, CAPN5, CAPN8, CD24, CDCA7, CDH1, CDH17, CDS1, CEACAM1, CEACAM5, CEACAM6, CENPV, CES2, CGN, CILP, CKMT1A, CLDN18, CLDN2, CLDN23, CLINT1, CLRN3, CMBL, COLGALT2, CORO2A, CRACD, CTRB1, CTSE, CXADR, CXCL17, CYP2C18, CYP2C19, CYP2S1, CYP3A5, CYSTM1, DCBLD2, DDAH1, DMBT1, DUOX2, EHF, ELF3, EPCAM, EPS8L3, ERBB3, ERN2, ESRP1, F2RL1, F5, FA2H, FAM177B, FAM3B, FAM3D, FER1L6, FMO5, FOXQ1, FUT2, FUT3, FUT6, FXYD3, FZD5, GABRP, GALNT12, GALNT3, GALNT4, GALNT6, GALNT7, GATA6, GCNT1, GCNT3, GOLM1, GPR160, GPRC5A, GPX2, GSDMB, HHLA2, HMGCS2, HNF4A, HNF4G, HPGD, HS3ST1, HSD17B2, INAVA, IYD, KALRN, KCNE3, KCNK1, KLF5, LAD1, LDLR, LGALS4, LIMA1, LIPH, LPCAT4, LYZ, MACC1, MAL2, MCU, MECOM, MGLL, MLPH, MMP1, MS4A8, MST1R, MTMR11, MUC1, MUC13, MUC17, MUC20, MUC6, MUCL3, MYH14, NQO1, NR1I2, OCLN, ODAM, OLFM4, PAQR8, PARD6B, PDZK1IP1, PGC, PGCKA1, PHGR1, PIGR, PIP5K1B, PLA2G10, PLAC8, PLEKHS1, PLLP, PLS1, PNKD, POF1B, PPP1R1B, PROM1, PRR15, PRR15L, PRSS8, RAB11FIP1, RAB25, RAB27B, RAPGEFL1, RASEF, RBM47, REG1B, REG4, REPS2, RHBDL2, RHPN2, RNF128, S100P, SDR16C5, SEMA4G, SGPP2, SH3BGRL2, SH3RF2, SHROOM3, SLC12A2, SLC17A9, SLC1A1, SLC40A1, SLC44A4, SLC45A3, SLC5A1, SLC60A1, SLC6A14, SLC9A2, SMAGP, SMIM24, SMPD3, SORD, SOX9, SPINK1, ST6GALNAC1, STK39, SULT1B1, SULT1C2, TCN1, TESC, TFF1, TFF2, TFF3, TJP3, TMC5, TMEM45B, TMPRSS2, TMPRSS3, TMPRSS4, TMT1B, TNIK, TOX3, TPD52, TRIM2, TRIM31, TRNP1, TSPAN1, TSPAN8, UGT8, USH1C, USP54, VIL1, VILL, VNN1, VSIG1, VSIG2
